Paper: PMC7526455
Source: Rummagene, which extracts columns of genes from supplementary tables. Genes are given as human symbols even where the study used another organism, and not in the table's order.

Column: jciinsight-5-136477-s105.xlsx-S2-Unnamed_2
Caption: Supplemental Tables 1-17
Genes (61): ZBTB33, MAZ, SRF, BRCA1, BHLHE40, TBP, SMC3, RXRA, MYC, EBF1, NFATC1, ZNF274, BCL11A, NFYA, CEBPB, ETS1, ATF3, CHD1, NFYB, POU2F2, ELF1, FOXM1, YY1, BCL3, TCF3, NFIC, RCOR1, CTCF, RFX5, ELK1, PML, REST, TAF1, SPI1, NFE2, RUNX3, STAT5A, EZH2, ATF2, SIN3A, CHD2, SP1, ZEB1, MTA3, BATF, BCLAF1, IKZF1, NR2C2, E2F4, TBL1XR1, EP300, ZZZ3, USF2, STAT1, WRNIP1, STAT3, IRF4, TCF12, MEF2A, SIX5, MEF2C

Column: jciinsight-5-136477-s105.xlsx-S7-Unnamed_4; jciinsight-5-136477-s105.xlsx-S8-Unnamed_1
Caption: Supplemental Tables 1-17
Genes (306): RASGRP1, GPX1, CREM, AVIL, DEXI, ZNF76, RGS1, NAGLU, ERAP2, TBX6, IKZF4, STAT3, RPS6KB1, BLK, H2BC5, KIF11, ADO, CSTA, SYNGR1, CWF19L1, DCLRE1B, MFSD6, TOB2, IL12RB2, NEIL2, SLAMF7, PTPN22, TRIM38, SHMT1, IL33R, IFNLR1, STX4, PNKD, ENTR1, KANSL1, IRF7, CD6, BLTP1, BACH2, SUOX, ATP2A1, NFKB1, IL12RB1, C5, EOMES, ACTR1A, ZNF746, PLAU, ITGA4, PPP6R1, ERN1, TMEM116, UBA7, LYST, NDUFS1, ADCY7, SPNS1, RERE, DEF6, CNTRL, CLN3, CTSH, UBE2L3, DAP3, SP140, LY75, GSN, GDF11, SNAPC4, ZPBP2, ZMAT5, CCDC88B, SYT11, GFI1, SULT1A2, JAZF1, KDELR2, SH2B3, SLC2A4RG, PRKD2, IL7, FADS2, SULT1A1, CELSR3, THBS3, SNRPC, SH2B1, IRGM, MPV17L2, CSK, ICOS, TRAF1, PHOSPHO2, APEH, CNPY2, FAM167A, APOBR, CCR7, SLC22A5, THEMIS, SCAMP3, ICOSLG, ELMO1, PLCL1, PIM3, CAMK2G, PXK, NADSYN1, IL6ST, CD226, HYAL3, AP1M2, TBKBP1, CXCR5, BTN2A1, ULK3, TRAF3, CCDC71, PPP3CA, INPP5B, IL27, SLC44A2, ZKSCAN4, CD247, SIK2, RBM6, BTN2A2, EDN3, LSP1, RPS26, CXCR2, TMEM258, FADS1, CISD2, SOCS1, TNFSF15, PHF5A, ATG16L1, PPP5C, MANBA, ZMIZ1, TTC34, LRRC43, FDPS, ARPC2, PRXL2B, DLD, GBA1, CD37, ZFP90, BLOC1S2, ITPR3, TLR1, P4HA2, BSN, ZKSCAN3, GRB2, PAN2, NFATC1, METTL1, GPR25, ICAM5, ETS2, ZNF777, PHETA1, SLC26A6, ZSCAN16, SLC15A2, TYK2, IRF1, ACTA2, RNASET2, ORMDL3, TNPO3, FCGR2A, AFF3, SETD1A, CARD9, SIRPG, CTLA4, CCDC116, YY1AP1, PLEK, PKIA, HIBCH, KLHDC8B, LNPEP, FDFT1, GDPD3, TMBIM1, TSFM, AGBL2, INPP5E, EAF2, ARFRP1, LIME1, GSDMB, ZSCAN23, CD28, HHEX, TNFRSF14, LTBR, SGF29, SLC22A4, CERKL, IL6R, ENTREP3, HCN3, SLC60A2, CD58, ARIH2, STAT2, MYRF, RNFT1, IKZF3, ARFGAP3, PRR33, ERAP1, ATRIP, IRF3, TUFM, OCA2, CUL2, ZNF322, CCR6, SANBR, PFKFB4, IL2RA, SLC15A4, BAK1, ZNF391, SESN3, CXCR1, CD5, MAPK3, PRKCB, GNA12, BTN3A1, GPBAR1, JAK2, UQCC2, RPS6KA2, ICMT, SLC30A7, ZC2HC1A, RAB5C, BRD7, DEMA1, PHF19, IL2RB, MRPL23, PARK7, IRF6, DAG1, IL18R1, REL, BTN3A2, BCL2L11, PUS10, HCLS1, RMI2, CYTH1, RPL10A, IQCN, IL18RAP, EEF1AKMT3, IQGAP1, CXCR6, IL23R, TRIM27, IMPDH2, CENPW, FAS, DNMT3A, NTN5, NDFIP1, PGBD1, SLC68A1, RGS14, GRAP2, AHI1, RPS20, SERPINB9, IKZF1, CISD1, TICAM1, ERBB3, DENND1B, SKAP2, ATXN2, IQCB1, CUL1, IRF5, PLCH2, PHTF1, TCF7, TEF, H4C8, ATXN2L, MMEL1, BCAR1, ANKRD55, ZGLP1, H2AC15, TAGAP, SUFU

Column: jciinsight-5-136477-s105.xlsx-S9-Unnamed_2
Caption: Supplemental Tables 1-17
Genes (187): SLC60A2, KIF11, ZNF777, CUL1, METTL1, CXCR5, CXCR2, TTC34, ZKSCAN4, INPP5E, SIRPG, ZMIZ1, CISD2, RPS6KA2, PPP6R1, DEXI, ZGLP1, ORMDL3, PHF5A, BACH2, PGBD1, REL, CYTH1, SYNGR1, SLC44A2, CXCR1, LSP1, SIK2, SULT1A1, ZSCAN16, ZKSCAN3, SLAMF7, SGF29, SUOX, UQCC2, CISD1, RGS14, H4C8, IQCN, IRF7, CD226, PLCH2, ZSCAN23, IL12RB2, KDELR2, ADO, PHETA1, CCDC116, NADSYN1, TMEM116, MRPL23, MFSD6, ICOS, KLHDC8B, PUS10, IKZF1, ZFP90, PHTF1, MAPK3, FADS1, PRKD2, TEF, ERBB3, AP1M2, IL2RA, NAGLU, BSN, MMEL1, IQCB1, CSK, BTN2A1, H2BC5, LNPEP, BTN3A1, STX4, PIM3, IL23R, AFF3, SLC30A7, AGBL2, DAP3, CTSH, IL12RB1, ATXN2, MANBA, HCLS1, ULK3, TICAM1, PLCL1, IL6R, BLTP1, BCL2L11, SYT11, CCDC88B, TSFM, ATG16L1, AVIL, GSDMB, ZMAT5, ZNF76, IKZF3, UBA7, RPS6KB1, CTLA4, PLAU, TMEM258, RNASET2, PRXL2B, ZNF746, BTN2A2, KANSL1, TCF7, DNMT3A, PPP3CA, CWF19L1, LYST, FAM167A, RGS1, SERPINB9, PKIA, CARD9, RASGRP1, MPV17L2, ICAM5, CNTRL, RPS26, TRIM27, ZNF322, YY1AP1, IL18RAP, RMI2, BLOC1S2, C5, IL33R, PTPN22, SANBR, GDF11, SLC22A5, DCLRE1B, SLC15A4, CXCR6, CCR6, IFNLR1, SLC15A2, RPL10A, SETD1A, DENND1B, GSN, SNRPC, TOB2, ITPR3, EAF2, THEMIS, ERAP1, PHF19, DEMA1, DAG1, BAK1, GFI1, UBE2L3, HHEX, H2AC15, IRF5, APEH, DEF6, ERAP2, TLR1, TBX6, SULT1A2, CLN3, ICMT, ELMO1, CSTA, IRF3, BTN3A2, LTBR, TYK2, GRB2, RERE, EOMES, JAK2, PRR33, SH2B3, TRIM38, ITGA4, EEF1AKMT3, FADS2

Column: jciinsight-5-136477-s105.xlsx-S11-Table_S11_Summary_of_immunologically_related_functions_for_target_genes
Caption: Supplemental Tables 1-17
Genes (306): H2AC15, CD5, CCDC71, PHETA1, SYT11, ZNF777, RNASET2, BTN3A1, MMEL1, RBM6, IKZF4, ZFP90, IL12RB2, REL, NEIL2, NFKB1, INPP5E, MANBA, CCDC116, CLN3, AP1M2, NFATC1, RMI2, ANKRD55, ULK3, DEMA1, ZSCAN23, ERAP2, THBS3, PRR33, SLC60A2, PHTF1, PLEK, GPBAR1, TNFRSF14, PLAU, LSP1, PTPN22, SPNS1, TYK2, DEXI, ICAM5, SLC44A2, STX4, SLC22A5, BACH2, C5, ERAP1, HYAL3, SERPINB9, TUFM, GFI1, PHF19, LYST, TTC34, PFKFB4, GSDMB, SLC26A6, KANSL1, BTN2A1, IRF5, IL2RA, TMEM258, STAT3, ARIH2, CXCR1, THEMIS, CNPY2, ZSCAN16, ITGA4, CCDC88B, CARD9, SH2B1, ZKSCAN3, FADS1, MYRF, IRF1, BCL2L11, MAPK3, UBA7, ELMO1, BLTP1, TNFSF15, TMEM116, LTBR, TSFM, IL6ST, P4HA2, EAF2, ACTA2, NTN5, CCR7, PRKCB, RPS6KA2, EDN3, ZPBP2, CELSR3, CSTA, RPL10A, PXK, DCLRE1B, ATXN2, SLC68A1, ARFGAP3, GNA12, CWF19L1, DLD, FDFT1, HCLS1, PLCL1, RGS1, CUL2, SANBR, SH2B3, ATG16L1, SLC15A4, APEH, FCGR2A, IKZF1, TCF7, SLAMF7, APOBR, RPS20, FADS2, SLC30A7, CD58, PKIA, ZMAT5, CAMK2G, PIM3, IL33R, AHI1, ZMIZ1, CXCR6, SKAP2, RAB5C, GBA1, OCA2, IMPDH2, PAN2, SETD1A, PPP5C, PARK7, TBKBP1, SLC2A4RG, JAK2, NAGLU, SUOX, INPP5B, SP140, LRRC43, TEF, BAK1, PRXL2B, ERN1, ADCY7, SLC15A2, IRGM, PHF5A, EEF1AKMT3, TICAM1, IKZF3, ICMT, SESN3, SNRPC, JAZF1, PPP6R1, CTSH, KIF11, BCAR1, GDPD3, LNPEP, IL7, RASGRP1, IRF7, PRKD2, CERKL, IQCN, GPX1, ZNF76, SCAMP3, TAGAP, ZC2HC1A, CD6, LY75, SYNGR1, PGBD1, DAG1, BTN2A2, TOB2, ACTR1A, IL12RB1, SOCS1, BRD7, PUS10, DAP3, SHMT1, FAS, DENND1B, CD226, NDUFS1, BLOC1S2, AVIL, IQCB1, ZGLP1, TRAF1, ZNF746, CNTRL, PLCH2, RNFT1, CXCR5, IQGAP1, RGS14, ENTR1, GPR25, METTL1, NDFIP1, CD28, MFSD6, IL6R, MRPL23, IFNLR1, UQCC2, ATRIP, SULT1A2, PPP3CA, ZNF391, SIK2, LIME1, ZNF322, BTN3A2, IL18RAP, ICOSLG, SULT1A1, TMBIM1, MPV17L2, HHEX, ETS2, CXCR2, UBE2L3, EOMES, ITPR3, ARPC2, CD37, HIBCH, GSN, MARCHF9, KDELR2, H2BC5, ARFRP1, GRAP2, STAT2, IL23R, TRIM38, TNPO3, GDF11, TBX6, AGBL2, TLR1, CREM, SNAPC4, ICOS, CYTH1, IRF6, CSK, TRAF3, ORMDL3, CCR6, ZKSCAN4, ADO, ERBB3, GRB2, ENTREP3, RPS26, ATXN2L, RPS6KB1, KLHDC8B, CTLA4, IRF3, BLK, CUL1, CENPW, AFF3, PNKD, CISD1, YY1AP1, SGF29, CD247, FDPS, SLC22A4, SUFU, PHOSPHO2, TRIM27, H4C8, RERE, IL18R1, NADSYN1, DNMT3A, IL2RB, SIRPG, FAM167A, IL27, DEF6, ATP2A1, HCN3, CISD2

Column: jciinsight-5-136477-s105.xlsx-S12-Unnamed_6
Caption: Supplemental Tables 1-17
Genes (171): TCF7, IL18R1, REL, CD37, DENND1B, ZMAT5, ELMO1, MMEL1, SULT1A1, ICOSLG, IQGAP1, KLHDC8B, PRKCB, CWF19L1, INPP5E, PIM3, SH2B3, EEF1AKMT3, JAK2, BRD7, CREM, GPBAR1, CCDC88B, PTPN22, IL33R, MYRF, RNFT1, GSDMB, MFSD6, IL23R, PRXL2B, MRPL23, RGS14, PGBD1, NTN5, KDELR2, AP1M2, IQCN, H2BC5, DCLRE1B, KIF11, CD226, SLC60A2, PFKFB4, SULT1A2, ZGLP1, DNMT3A, HCN3, TNPO3, SH2B1, CXCR1, PRR33, IL12RB2, ANKRD55, MAPK3, HYAL3, SLAMF7, CTSH, ETS2, IFNLR1, AGBL2, NAGLU, ZNF391, PLCL1, ZMIZ1, STX4, DLD, SNAPC4, SLC68A1, PARK7, ZC2HC1A, GNA12, IL12RB1, SP140, ERAP2, PHETA1, AHI1, ATG16L1, SANBR, DAP3, FAS, CXCR6, BCL2L11, JAZF1, ICAM5, SLC26A6, CERKL, UBE2L3, MANBA, SETD1A, PPP3CA, TYK2, CCDC116, THBS3, IRF6, RPS6KA2, P4HA2, TNFSF15, TRIM38, PKIA, CTLA4, FCGR2A, IRF5, IKZF3, LTBR, EAF2, IL7, AVIL, CELSR3, PLCH2, KANSL1, CD247, RERE, TMEM258, SYT11, GBA1, RASGRP1, NDFIP1, YY1AP1, TBX6, ZSCAN16, CISD1, ZKSCAN4, TNFRSF14, IL18RAP, ACTA2, ERAP1, CXCR2, SGF29, FADS2, ICOS, BLTP1, LNPEP, ARPC2, ERBB3, SUOX, CARD9, SOCS1, IRF1, TTC34, IL6R, IL6ST, THEMIS, ATP2A1, IKZF1, ORMDL3, PRKD2, SUFU, TEF, RMI2, RNASET2, SYNGR1, AFF3, LSP1, STAT3, ADCY7, TBKBP1, GDF11, DEMA1, ZFP90, IMPDH2, TMEM116, GPR25, DAG1, RPS26, CUL2, BACH2, TMBIM1, TSFM, PUS10, PXK

Column: jciinsight-5-136477-s105.xlsx-S13-Table_S13_Regulatory_target_genes_and_immunologically_related_functions_for_significantly_enriched_TFs
Caption: Supplemental Tables 1-17
Genes (28): MAZ, ZNF740, SP2, KLF4, EGR4, PAX5, ETS1, EGR1, SP1, PLAG1, SP4, ETV4, KLF16, PATZ1, RREB1, HIC1, SP3, KLF5, EGR3, REST, CTCF, MZF1, ESR1, MTF1, RARA, RARG, NRF1, HINFP

Column: jciinsight-5-136477-s105.xlsx-S14-Unnamed_1
Caption: Supplemental Tables 1-17
Genes (74): IL23R, SLC44A2, LTBR, APOBR, IL2RB, C5, FADS2, CD247, MAPK3, ICOSLG, JAK2, ITGA4, IL7, CTLA4, FDFT1, DNMT3A, SHMT1, STAT3, CD6, TYK2, IL6R, CXCR1, NADSYN1, PARK7, PLAU, RPS6KA2, NEIL2, SH2B3, BLK, ERN1, GRB2, SLC15A2, ERBB3, NAGLU, PIM3, NFATC1, NDUFS1, CXCR5, SUOX, IL6ST, GBA1, CD28, CXCR2, CSK, SLC22A4, DLD, CAMK2G, CD58, SERPINB9, LNPEP, GPX1, SLC22A5, FDPS, RPS6KB1, IMPDH2, TUFM, ITPR3, FAS, PRKCB, SULT1A1, FADS1, NFKB1, KIF11, CD37, FCGR2A, GPBAR1, SLAMF7, P4HA2, IL2RA, ICOS, PPP3CA, ULK3, SIK2, GSN

Column: jciinsight-5-136477-s105.xlsx-S15-Table_S15_Prioritized_candidate_druggable_genes
Caption: Supplemental Tables 1-17
Genes (182): UBA7, FDFT1, RMI2, OCA2, PRKCB, YY1AP1, PPP3CA, H4C8, CXCR2, IL6R, CNTRL, IFNLR1, SLC44A2, RPS6KB1, PAN2, ARFRP1, PTPN22, EDN3, PIM3, PKIA, ITPR3, ATRIP, CUL2, CELSR3, DLD, IL7, ACTR1A, SLC30A7, TNFSF15, RNASET2, IRF3, MMEL1, SLC15A4, STAT3, TCF7, CCR6, BSN, NAGLU, SLC22A4, ICMT, BLK, LY75, CSTA, IL2RA, SLC15A2, ERN1, PHF19, RASGRP1, SIRPG, BAK1, C5, CERKL, TYK2, SIK2, PLCL1, CD28, ICOSLG, IL18RAP, IRF1, GDF11, ICOS, IKZF1, GFI1, CD58, SH2B3, SULT1A2, RPS6KA2, SUFU, IL27, DNMT3A, JAK2, NFATC1, SLC22A5, CD226, LNPEP, BTN3A2, EOMES, CXCR5, IL6ST, ITGA4, CAMK2G, MFSD6, HHEX, FAS, NDUFS1, TICAM1, SETD1A, CARD9, DCLRE1B, CUL1, CREM, AGBL2, INPP5B, IMPDH2, IQGAP1, CSK, REL, TNFRSF14, CXCR6, NEIL2, PLEK, ULK3, PLCH2, TLR1, SERPINB9, PRKD2, MYRF, IL2RB, STX4, INPP5E, IRGM, MANBA, BCL2L11, CD6, TRIM38, ERAP1, HCLS1, CTLA4, SLC26A6, IL23R, SNAPC4, PGBD1, CD37, PFKFB4, SH2B1, STAT2, ATP2A1, LTBR, ERAP2, PXK, KANSL1, SLAMF7, IRF6, BTN3A1, GPR25, GSN, HCN3, NDFIP1, PPP5C, SPNS1, IL33R, GBA1, DAG1, HYAL3, IL12RB2, GPBAR1, KIF11, CCR7, GNA12, NFKB1, TRIM27, BTN2A1, GPX1, GRB2, APEH, IL18R1, TOB2, CD5, ERBB3, ADCY7, PARK7, IL12RB1, CD247, H2BC5, ARFGAP3, TNPO3, BRD7, PLAU, CXCR1, SOCS1, SULT1A1, FDPS, SUOX, IKZF4, MAPK3, THBS3, GRAP2, CISD1, RGS14, FCGR2A, TBX6, CTSH

Column: jciinsight-5-136477-s105.xlsx-S16-Unnamed_2
Caption: Supplemental Tables 1-17
Genes (23): JAK2, IL27, CXCR2, MAPK3, IL18R1, DAG1, SH2B3, NFKB1, PPP5C, PRKCB, IL6R, IL2RA, TYK2, CXCR1, RPS6KB1, IFNLR1, IL6ST, STAT3, CAMK2G, CXCR5, CD28, STAT2, STX4

Column: jciinsight-5-136477-s105.xlsx-S16-Unnamed_3
Caption: Supplemental Tables 1-17
Genes (14): TYK2, RPS6KB1, IL6R, C5, IL23R, IL6ST, JAK2, CXCR2, ITGA4, STAT3, CXCR1, MAPK3, CTLA4, PRKCB
